Paper: PMC8725365
Gene lists read by software from the paper's tables and supplementary files (Rummagene). Names were converted to human gene symbols, whatever the organism studied; row order is not kept.

Column: 12957_2021_2461_MOESM2_ESM.xlsx-Sheet1-gene
Caption: The aim was to screen immune-related differential genes in liver cancer. In total, 10,**2**  Additional file 2: Supplementary file 2
Genes (1938): CD207, GCSAM, CHST1, ADAM23, SLC9A9, CD74, NLRP2, RGS9, LOC102724971, PDGFRA, ANTXR1, ITGA3, CCL24, KLHL4, RHBDL3, ISLR2, ALOX5, CXCR6, GRIP1, CD93, ARL14, RCAN2, SORCS2, PKNOX2, C1QC, SLC26A9, KCNN3, TSPAN11, MMP28, RUNX1T1, CD247, RAMP3, GPR34, SLC39A5, VAV1, PRG4, F2R, THSD7B, GALR3, CRIP1, BOC, CD84, OMG, CCBE1, TTYH1, KCNF1, KRT80, RAI2, ST8SIA6, LIF, LY75, PRODH2, FAM171B, ARHGAP9, CYBB, VSNL1, SHISA2, SYT11, PMEPA1, RAB27B, TMEM100, BASP1, C3AR1, MDFI, EYA2, MS4A1, SLAMF7, THBS2, MAGEC1, ADARB2, SPART, B4GALNT4, GNB4, CTTNBP2, P2RY13, COL4A1, CFP, CYS1, HSH2D, MMP9, GPR161, BNC2, RIPOR2, EFNB3, MAGEB17, LFNG, HHIPL1, DCN, CLIC5, S100A4, LGALS9C, F3, CAMKK1, IGL, HSPG2, FNDC1, CSF3R, C6orf132, COL4A2, SPP1, ELK3, PHACTR3, GALNT7, MT1M, MALL, EMCN, ANGPTL1, EVC, GPR171, RFLNA, PGR, NTNG2, TMEM200A, SOX7, SPECC1, GIMAP4, MEGF6, SFRP4, VSIG4, LYPD5, SIGLEC1, SLC4A3, ADCY3, PDE10A, KCNH6, GSDMA, EPB41L4A, APOBEC3G, CDX1, ABHD1, FREM1, RBMS3, SAA2-SAA4, VSIG1, CALHM5, PLTP, LCK, RGS7BP, HACD1, KCNA3, ADAMTS7, INTS6L, APBA2, ITPR3, IRAG1, BCL6B, CTHRC1, NME5, TIE1, TMEM154, NPTX1, GABBR1, COX7A1, HENMT1, REM1, MAML2, POSTN, ZFP3, KCND2, DOK2, CADPS, PTGS2, DPYSL3, FCHO1, FOXC2, CYP2S1, ADCYAP1, EMILIN2, ALOX15B, PCDHAC2, PREX1, KCNMB1, CIITA, LTA, TLR7, NTRK2, SYT13, JCHAIN, NCKAP1L, CCL19, PARM1, HOXB4, MMP16, TGFB3, LILRA5, ITGA9, TPSB2, GPR18, LDOC1, GNAO1, PLA2G2D, ADAMTS1, PDZD4, NFAM1, MB, WSCD2, RAB36, GZMM, MS4A14, PHLDB1, CYBA, STAB1, BMP5, SPEG, SPIRE1, IL24, CXCL13, EPHX3, MFAP4, LAMC2, PLAU, ALDH1A3, PTGER3, CCN1, TNIP3, PRSS8, PLPP4, CD40LG, PRTG, COL6A6, AXL, SULF2, SYN1, AHNAK2, IGLL5, HAS1, PROM1, CPXM1, PGF, PDLIM4, NLRC3, TIGIT, SP5, JAM3, MFAP5, ADAMTSL1, ATP1A3, SLC22A17, TLL1, RAB33A, KCNK3, TMEM92, LHX6, COL8A1, PLA2G5, PNOC, CDH17, CDH19, PF4V1, SRPX2, C5AR1, IGFBP7, SIGLEC7, MS4A4E, TNFRSF11B, AMIGO2, GABRB3, PRRX1, LHX2, PRSS16, KIRREL1, PRDM8, ST8SIA1, ASB2, CYBRD1, RIC3, LTK, KIF3C, CLEC17A, MAB21L1, MAMDC2, F2RL2, ANO3, CCDC3, TBXAS1, TUB, ITGA4, ELAPOR2, C14orf132, SOCS1, FSCN1, OSR1, LAX1, HOPX, FSTL5, LPAR1, SPNS3, LCP2, THBS1, CSF2RA, GRIN2A, ESRP1, ADAMTS12, GPX8, PAMR1, EBF1, IL18RAP, ISLR, DENND3, IGSF9B, IKZF3, SERTAD4, SFMBT2, SEL1L3, FAM3B, LSAMP, GPR173, GYPC, C1QA, FRMD6, STON1, PEG10, DNAJC5B, FGR, FLT4, CLNK, DUSP4, NSG1, CPZ, KIT, ADD2, MCOLN2, PRSS35, PDGFD, BHLHE41, JAKMIP1, PRUNE2, WNT7B, SOX17, C1QTNF1, CD300LF, PLCB2, PTPRC, RHBG, PAPLN, INPP5D, PLEK, ITGAM, CLIP3, AJAP1, NDNF, SLC4A10, GPR55, ADCY4, PSTPIP1, GALNT13, CDH3, ELANE, TCL1A, HSPB7, SULT1C4, FXYD2, MS4A6A, CD4, CADM3, IL1B, FGF19, FLT3, KCNA5, TLR2, COL16A1, TFEC, MMP17, LPAR4, IQGAP1, SLITRK4, GJC2, RASSF2, CXCL1, COLEC11, PTGDS, CCN4, PRND, ITGA8, PDCD1LG2, DUOX2, NALF1, SPNS2, PARVG, KLK11, MACC1, PRELP, CTAG2, EMB, CORO1A, LUM, GIMAP6, MEX3B, IL18BP, PLXDC1, TMEM156, SGK1, IL2RG, EPCAM, HLA-DQB2, CXCL9, GNGT2, CDC42EP3, TNXB, NCR3, PRKCH, CTSS, ARHGAP30, DES, NTF3, GAS1, ZNF365, LPAR5, L1CAM, COTL1, IL12B, P3H3, SLFN11, RGS11, TIPE2, ARL11, SNTG1, LMTK3, EFNA5, CERKL, HDGFL3, ST6GALNAC3, OPCML, ADAMTS3, S100A6, IL2RA, CARMIL2, EPHB3, BEND6, PDE3A, P3H2, OSM, NIBAN1, EMP1, KLK10, PLCL1, GJA4, TNFSF13B, MYL3, TAF4B, CXCL5, STK32A, RNF180, TANC2, PCDH7, SSPN, CLEC5A, MILR1, TMC4, MFAP2, KCNG1, FKBP10, MYOM2, LIFR, CPA4, TNFSF18, SEMA6D, CHST11, CHSY3, PECAM1, GIMAP8, NTM, IL10RA, PTX3, EPB41L3, WIPF1, SHISA9, KLHL6, CARD11, GPRIN3, SIGLEC9, CXCL6, SYT9, KLF8, LAPTM5, TMPRSS13, FPR3, FCGR2B, NTRK3, PLAAT5, ADGRE1, ITGA10, PHYHIPL, JUNB, ID4, APOBEC3C, TCHH, LRRC4C, C11orf96, HEYL, PHLDA3, C11orf21, CD33, INHBA, FCN1, TYROBP, SPTB, EDNRA, CD44, PLA2G4A, BMP6, ADGRE2, SLC24A4, CRISPLD1, ARHGEF6, PWWP3B, ZEB2, CTBP2, ESR1, CDH5, IL18, HACD4, IFITM1, MRC1, ATP1A2, MMP19, CRISPLD2, IL12RB1, APOD, FAM43B, GPRC5B, APOBEC3D, CCR5, DPEP2, ADORA3, PI3, COL22A1, GPR174, SYNGR3, S100A3, PIK3CG, MBOAT2, FAM110D, FAP, THBD, ITGB2, LILRA1, NRXN3, ADGRA2, ITM2A, CYSLTR2, SAMD5, HHIP, NXN, ROBO2, ADGRL3, TBX20, BATF3, STX11, COL5A1, TGFB1, ACTC1, DOCK11, CAPN13, BIRC3, MYH4, WFDC1, WNT10A, VENTX, HPSE, ANXA8, FILIP1, CBFA2T3, CCR4, NCAM2, PCDH17, ZCCHC18, ZNF423, TEK, LRRN3, TDO2, RYR2, CD6, TPBG, KRT23, RNASE6, SPI1, CSTL1, KLHL29, SH2D2A, SACK1F, KCNIP1, EFEMP2, KIF26A, SEMA5A, ANO1, SRGN, NPTXR, MMP12, SNAI1, LRRC70, B3GALT2, PAGE2B, PGM5, KCNQ5, SLC1A7, BCL2, SIT1, SIRPB2, GUCY1A2, HGF, ADGRF5, SPARC, CPNE5, CD72, GPR183, IGFALS, GAS7, OLFML1, CAMK1G, MAP9, TMC8, PTN, REG3A, SRARP, SSC5D, FAM228A, COL15A1, ABO, CYYR1, PLXDC2, MYCT1, HLA-DOA, IGF1R, LOXL1, LAMA2, MAP6, PI16, PKIA, SPATA18, CLEC4E, MEF2C, CABCOCO1, EBI3, COL6A5, TUBB3, PCDHB7, HPCAL4, SEMA3C, FOXC1, CNTN4, EVI2B, PLCH2, EGFL6, ITGAD, VNN1, VEGFC, FAIM2, TAGLN, COL1A2, GLI1, WNT2, NCF4, GLIS3, CD1D, SIGLEC8, ATP8A2, SAPCD1, FAT3, HTR1D, DPYSL4, NRK, PMAIP1, FCRL3, NAV1, ARSF, CCR1, SOCS3, NRP2, FOXS1, TPSG1, KCNE4, SELL, JAM2, HAPLN3, CD37, XCR1, RAB9B, FREM2, DCHS1, ANGPT4, FBLN1, NMNAT2, AEBP1, COL17A1, NXF3, ZNF521, HS3ST3A1, RASSF9, SEMA3A, SCD5, GRAP, F13A1, OSBPL5, MEDAG, RASAL1, ABI3BP, FEZ1, TMEM71, KCTD12, SPON1, IL33, CTSW, B3GALT4, DDX43, EPS8L1, CCL18, HSPB2, CAPN6, PTPN5, MTHFD2, ARNT2, DTHD1, CHST8, PYGM, TTC24, METRNL, SDK1, COL8A2, PODNL1, TLX1, MEIS3, PTPRB, ELF4, SLC6A17, SLIT3, GPRC5A, LY9, CSF1R, HLA-DRB1, FOSB, DACT1, QSOX1, DNAH2, ITK, SLC7A7, LAMA1, SLC8A1, TNFRSF17, KCNK15, SIGLEC14, JHY, ADAM28, COL23A1, TAMALIN, CXCR4, CHST4, SUSD2, NCF2, NAP1L3, LILRB2, GPBAR1, FAM180A, TMEM132E, FCGR1A, DKK2, KLHL30, PRSS50, ABR, KCNK17, SIGLEC10, ETS1, CLEC7A, NPDC1, ZNF677, WT1, CCDC89, HAMP, RAB31, ARHGAP20, PBX4, LDLRAD2, PDGFRB, HRH2, ARL4C, ST8SIA4, CTNNA2, TNC, SLITRK6, ANXA8L1, DDR2, FGF7, PLD4, FRAS1, VGLL3, RASL10B, CLEC9A, PRKAR2B, PHOSPHO1, TRPA1, RTL8B, ARHGAP15, KLRB1, CAVIN1, FOS, RHOH, TCF4, MARCO, RNF43, INPP4B, CNRIP1, GASK1B, HMCN2, LANCL3, PCP4, ACAN, ALKAL2, CCR7, PNMA2, DUOXA2, CD48, CACNA2D1, CD1B, INS-IGF2, GRHL2, RIPOR3, LRRN1, PALD1, TASL, PDPN, LRRC4B, LHFPL6, GAB3, CPXM2, GNG2, MCUB, PMP22, FLNA, OTULINL, PTPRE, TIMD4, PRKCB, LINGO3, BMPR1B, SYTL2, NOTCH3, TNFSF15, F2RL3, CLSTN2, MECOM, NPTX2, PTPN13, SAMD11, GBP5, IGFN1, ANXA3, TMEM119, NOS3, MGAT4C, FMN1, BACE2, PNCK, PLAC9, PDZRN3, TESPA1, TRPV6, RAC2, FXYD6, SPSB4, NEXN, PDE2A, BATF, TPSAB1, FCRL2, TSPAN18, EDN1, GALNT12, MST1R, KRT86, CCND2, CD163, PTH2R, LOXL4, PRR16, TMIGD2, GAP43, MB21D2, FHL2, RASL11B, SLAMF8, FAM110C, ACTA2, SYNC, METTL24, PTPRZ1, AFAP1, IL21R, ZBED2, LAMC3, PTGS1, TUBA1A, BCL11B, FCRL5, BTLA, TMEM200C, VTCN1, FPR1, GIMAP1, LTB, DKK3, STING1, GLI2, DLL1, SPIB, ZNF853, LDB2, CXCL12, FAM167A, MXRA5, TACR1, TREM1, TLR10, SHISA3, BRINP1, TMEM47, HMCN1, GNA15, JPH2, IL2RB, CNDP1, EGR3, APOL4, CR2, PRELID3A, HTR7, CD53, EPHA4, CHST3, PYGO1, IP6K3, FANK1, ADGRB2, HLA-DMB, EFEMP1, RNF182, SRPX, CRTAC1, RAMP2, FBN1, CD200, CCNJL, NCAM1, CYSLTR1, CD3D, LRRC10B, POU2F2, KCNN2, PTGER2, PODN, SPOCK2, VASH1, ZNF469, CD300E, RGS10, ST6GALNAC1, HLA-DQA1, CDC42EP5, SP140, EDA, KCNJ16, CA8, CCL5, RCSD1, CDCP1, NEGR1, RTL6, FGF1, CNR2, CCR2, HLA-DQA2, ANKRD33B, STAP1, TSPYL5, GRIP2, LGI2, ADAMDEC1, CPLX2, SUSD5, DACH1, MFSD2A, HIC1, ENPP5, TRPC4, IGDCC4, PTPRT, WDFY4, MMRN2, GLS2, GPR20, COX7B2, CXCR3, P4HA3, CD1A, DCLK1, TMEM121, GATA2, LRFN4, SNX20, CD8A, ARHGAP31, TMEM26, SLC6A20, PCDH9, FBN2, KIF5C, SAMD14, CD300C, PRKCQ, MYOZ1, LAIR1, EIF4E3, TMEM130, GZMK, GNG4, DAPP1, CD38, ARHGDIB, SFRP5, VANGL2, LYL1, MEP1A, PFKFB3, LTBP4, CTSK, RERG, OMD, ROR2, ANKFN1, SNPH, IGFBP5, MMP7, CD5L, IRF4, ITPKB, GZMA, PLAT, ARHGAP28, CLEC1B, VIPR2, CD19, OLFM1, ARHGAP23, DSCAML1, NRG1, PRKX, CCL21, RUNX2, SLPI, FOXF2, CDR2L, TAGAP, ICAM3, THEMIS2, PDCD1, CLEC10A, NRG3, WIPF3, ECRG4, TWIST2, ALKAL1, CCDC102B, HEG1, THEMIS, FSTL1, CDH11, GPR141, VEPH1, ELN, MYOZ3, ZSWIM5, ANGPTL2, ANGPT1, PROCR, DUSP2, GSTP1, CLDN10, PTPN22, RAD51AP2, DIO2, TERT, TNFRSF8, PCDHGA12, ITGA11, SLC25A24, GALNT5, SDS, FCER1A, FIBIN, HUNK, BANK1, CRACD, REEP1, MMP2, TNFSF8, DGKA, ZG16B, STMN2, PCDHB15, FCGR2A, NPY1R, RASAL3, DOK5, HTR2B, SIRPG, BLK, CCDC8, TIMP1, ECEL1, PTPRN2, CDH6, SCN3B, MUC6, PYHIN1, MAGEL2, CLEC4M, UNC5B, NGF, CD300A, ITIH5, GLT8D2, KCNJ12, HS3ST1, PKP1, GUCY1A1, NFATC1, PTGDR, RCVRN, EMILIN1, NPAS3, GAPT, ARMCX2, BGN, CLDN5, SLA, MMRN1, NDST3, PLA2R1, JPH1, SMIM10, JAG1, C9orf152, HOXB2, ESM1, CHRDL2, ID1, TSPAN2, OLFML3, SIRPB1, DACT3, TRMT9B, FOXF1, CD1C, TFCP2L1, PTGIR, TRAT1, GRIN2D, APCDD1L, COL6A1, GGT5, WNT9A, ROR1, GJC1, TLR8, STAC, ZFPM2, SLAMF6, IFI16, NFASC, RNF175, PRDM16, PLXNB3, AKT3, EFS, C2CD4A, ADAMTS2, CEACAM21, PIK3R5, SPTA1, ADAMTS15, NME8, PGC, IL33R, PTH1R, FHL1, PCDHB4, VILL, KLF2, JCAD, LRRC15, CD79A, SYNPO2, NTRK1, HPGD, C1QTNF2, FBLN2, MARVELD1, PRKG1, NHS, NPR3, OLFML2B, ZNF716, CHIT1, MYO1G, ANKRD1, PPP1R16B, MS4A4A, GPNMB, UNC13D, CTLA4, SMOC2, GEM, ATP2C2, S1PR3, XYLT1, RAB3C, PAPPA, CD80, COL4A3, NIBAN3, VCAM1, CD226, SYK, CBY2, ENDOD1, FBXO43, PAGE1, NCF1, CRYAB, PABPC5, OR2I1, TMEM108, COL3A1, IRAK3, RET, MARK1, GIMAP7, APLNR, GNGT1, SAMD3, FCMR, RGS1, KIAA1549L, CFAP300, KCNN4, PTGER4, BMX, PROM2, MYOF, MOXD1, HAND2, CD22, FMO2, MTUS2, FERMT3, ZNF831, SSX1, GFPT2, DQX1, RHOV, GPC4, CFAP144, CHST2, IGSF6, ARMCX3, SASH3, ADRA2A, DOCK2, DHH, DIO3, SAA1, SLC34A2, SCG2, EGR2, FSTL3, CCDC85A, LTBP1, LXN, RTN1, ANOS1, CALHM6, HCK, LMO2, MYBPC2, SVEP1, P2RY10, CCL13, SCARA5, CCR8, ZDHHC15, MMP23B, TIMP2, TFPI2, STAB2, CILP2, GDF6, MN1, RERGL, HK1, AQP1, CHRM2, ZBP1, RNF150, PLAC8, LIMCH1, APOBEC3H, INMT, SLCO2A1, PCDHGC3, WNT10B, ANK2, EVI2A, FA2H, CASQ2, COL13A1, GPR27, UCP2, PRSS22, SLC10A6, SHROOM4, RHOJ, COL4A4, FZD2, PTAFR, UBASH3B, SLC22A31, LGR5, FMNL1, CEACAM4, SLFN13, FGD3, IGFBP6, PLCB4, FGD5, PCDHAC1, PRICKLE2, STRA6, LCP1, GDF2, NLRP3, FCRLA, HS3ST2, PRDM9, PCDHB10, RUNX3, NACAD, C2CD4B, PIWIL4, EOMES, MRGPRF, FZD10, CALCRL, PRSS23, C7, LST1, CH25H, TMEM132C, BIN2, TBX21, EHD3, CSF2RB, CALHM2, CEMIP, TC2N, DSE, ADCY5, ZAP70, ANK1, PLA2G2A, XKR6, PTPN7, FAM163B, S100B, WNT4, FUT7, MZB1, LILRB4, ADAM33, PRAM1, IL34, PDLIM3, TAL1, CNN1, FMOD, WTIP, HLA-DPB1, COL14A1, LRRC4, LRRC17, SLC28A3, GSTM5, LRRC32, ADGRB3, RRAD, GUCY1B1, AFAP1L2, STEAP4, CD180, TAFA5, HLA-DRA, MAP1A, KCNK13, TMC5, CLEC3B, HSPB8, CHRDL1, FZD7, GPSM3, P2RY12, ERG, PTGES, UNC5C, LZTS1, GRAP2, CD86, TNFAIP6, SRL, DOC2B, NPY5R, DENND2A, MRC2, TCIM, AIM2, KCNMB4, MGAM, EMP3, PTGIS, LCN6, ATP10A, FHOD3, ITGB8, ID3, GREM1, PCDH18, TREML2, EPHB1, SGCD, DOK6, LY86, SLC2A3, TUBB6, SYNDIG1, PXDN, CACNA1H, SLC7A4, TBXA2R, GPR82, PINLYP, RASA3, CD1E, FGL2, CD5, NR4A3, RIPK3, BICDL2, ODAM, ARHGEF10, GYPE, HOXB3, CRTAM, ADA2, SLFN12L, OR51E1, TACSTD2, GLIPR2, C1QTNF3, MXRA8, PIK3CD, RYR1, TGFB2, CXCL3, ERICH5, ZNF135, NHSL2, OLFML2A, TMCC2, GDF10, HOXA1, CD3E, CCN5, THY1, FRZB, TSLP, ARHGEF17, AIF1L, HLA-DRB5, SELE, KRT7, ARHGEF4, CYP1A1, FPR2, NKAPL, RAB7B, GPR68, HTRA3, PITPNM3, HSPB6, FLI1, ANKRD22, ZNF462, CCDC74A, STK17B, CR1, FHOD1, TRAF3IP3, FYB1, TBX1, NGFR, BHLHE22, FLRT2, NOTUM, ASPN, EFNB2, SLA2, ALDH1L2, EPSTI1, MYH11, CLEC11A, PHETA2, IL7R, HLA-DPA1, TPPP3, ARMH4, S1PR4, ARHGAP6, REG1A, CLIC6, CPA3, FGFR2, CLEC14A, NMUR1, AQP6, PNMA8A, MYO10, PTPRS, CILP, LBH, SAA2, GABRP, FAT4, P2RX1, SELP, NDN, CACNA1C, KLK4, CD3G, BCO2, C3orf52, MAL, ITGBL1, CELF2, DPEP1, NHLRC4, FOXL1, BEGAIN, OSBPL10, TMEM204, PTGFR, TGFA, CCL22, CXCL8, PDE4B, CLEC2B, STMN3, TOX, HSPA12B, FCN3, SEMA4A, CYP26A1, PLB1, HAVCR2, RUBCNL, SLC14A1, IFI44L, INSL3, B3GNT7, CCL26, PELI2, TWIST1, TRIM22, CLEC12A, LGR6, PAGE4, MYL9, LILRB1, VIM, BICC1, AK5, HMGCLL1, CHI3L2, ABI3, CALB2, PRDM1, MEI1, MGAT5B, QRFPR, LGALS9, POPDC1, PODXL, KAZN, SLC39A2, CD200R1, SH3RF3, MEOX1, CACNG4, PDE1A, FGF18, HTRA4, RSPO3, DKK4, ASPG, HECW2, SLC7A8, ADCY7, CSDC2, PRDM6, MS4A2, CD27, CLEC4G, SLC6A6, MSR1, NRROS, SFRP2, FCRL1, SAMD9L, CCL4, ACKR5, SAMSN1, ASIC2, SDK2, PIP5K1B, EGR1, COMP, GATA3, PALM2AKAP2, FGD2, LRRK1, PFKP, LMOD1, ZNF827, SEMA3D, LILRA2, WDR17, LRCH2, CCDC80, SOD3, GPRIN2, KBTBD11, TCF21, SH2D1A, CD248, HCN4, SHISAL1, LAMP5, GRID1, MYO1A, NPBWR1, RPS6KA6, CD300LB, ANO4, FZD8, FILIP1L, ABCG4, PRRX2, ECM1, SLC35F2, KCNS3, CCDC184, SFRP1, B3GALT5, DPT, ACKR1, RFX6, SOX8, FAM124B, ANK3, MSX2, CLMP, RORB, TCEAL7, LGALS2, NALCN, GASK1A, GJA5, PCDHB12, CD52, C14orf180, KRT81, UCHL1, SLC5A1, DOCK8, SIDT1, CXCR2, BTK, GAS6, OLR1, TIFAB, CFTR, RGS6, FCGR3A, GLIPR1, CPEB1, LTF, SGCA, POMC, COL12A1, CDH9, IPCEF1, RGS18, SYT3, FXYD5, KDR, SLCO3A1, HLA-DQB1, NXPE3, MAP1B, CTNND2, KIAA1755, ADGRB1, HEPH, PTGER1, AOAH, CLDN11, COLEC10, TSHZ3, HOXD10, FBLN5, IL6, KIF26B, MNDA, PRICKLE1, CPAMD8, STS, C1QB, PPP1R14A, RASGRP1, EPHA3, HSD17B13, EPHB6, ENG, GPR132, PLXNA4, GPR84, UPP2, MYOM3, MGP, MSC, JAK3, ST6GAL2, LCNL1, BDKRB2, GALNT17, COL11A1, MYOCD, CCN2, FGFR1, LILRA4, GPM6A, FUT8, SERPINE2, CD8B, LSP1, HOXC4, ARHGEF25, ANXA1, IL10, RGS4, KCNU1, KRT19, PCBP3, HDAC9, MSRB3, NCOR2, SPINT2, WNK2, MCTP2, NELL2, PADI2, SELPLG, RNF112, GNA14, CD2, SLC25A36, VCAN, MAPK10, GBGT1, SIM1, AMPH, NID2, SNCA, TMEM158, GRAMD1B, DUSP26, GLB1L2, CD96, SYTL3, PLCXD3, COL10A1, PLN, IL16, B3GNT3, MAB21L2, OGN, TMEM178B, GREM2, SGIP1, EDIL3, AMPD1, BNC1, XIRP1, NRIP3, CXCL14, LDHB, TENM4, SCIMP, CCL11, C1orf162, CXCL11, DOCK10, C1QTNF7, AIF1, ATP13A4, RGS2, PTPRO, CST7, GLI3, MS4A7, KCNS2, NNMT, LDAF1, SLAMF1, FDCSP, DUSP5, SPN, ATP2A3, MAGEC2, CMKLR2, COL1A1, UBASH3A, SLC22A11, MYO1F, MPEG1, TNFRSF13B, SCARF2, TBX4, CERCAM, P2RY6, BMPER, CRHBP, CYTIP, MAP4K1, CREB3L1, PNMA8B, COL6A3, IKZF1, PEAR1, DZIP1, PTK7, MAP1LC3C, PEAK3, ADAM12, GATA5, P2RY8, ALDH3A1, SULF1, DCLK2, CDK15, SCN7A, CRP, RGSL1, CNTN1, COL6A2, CMKLR1, ICOS, LRRC55, IL17RD, SLC24A3, TM6SF1, SHANK1, CRMP1, TRPV4, STK32B, TGFB1I1, LTBP2, HCLS1, AMOTL1, C16orf54, PDZRN4, CRACDL, PTPRR, CD69, NUDT10, BCL2A1, RAB25, MGAT3, MFGE8, CCL2, POU2AF1, PAM, C3orf80, CORO2B, SPINT1, ZNF366, CNTN3, DEFB1, NKD2, TRERF1, KCNK6, GAL3ST4, ADTRP, PCDHGB7, TDRD9, C9, RIMKLB, GALNT16, RGMA, CD70, STYK1, FMNL3, NUDT11, GPR65, ITGAX, S100A11, SLIT2, LYPD6B, ADAP1, HAS2, CAMK4, ALOX5AP, CST2, GLP2R, ZNF683, ADAMTSL2, RARB, KRT27, KNDC1, EVC2, RASGEF1A, PLAUR

Column: 12957_2021_2461_MOESM5_ESM.xlsx-Sheet1-CD8B
Caption: genes (Supplementary file 4) and 309 CD8 T cell-related genes were identified (Supplementary file **5**)  Additional file 5: Supplementary file 5
Genes (190): CD74, SRGN, ITK, SH2D2A, HAPLN3, UCP2, BACE2, C1QA, CD226, IRF4, CD5L, TRIM22, FPR1, CD247, SLFN12L, APOBEC3H, IL10RA, SELPLG, LILRB2, PARVG, C1QB, CD3D, NCKAP1L, CST7, ICOS, CXCL9, HLA-DPA1, CXCL13, IL21R, NCF2, SLA, COTL1, MYO1G, CXCL11, SP140, PRDM1, CD3E, LAX1, CORO1A, CCR5, JAK3, SLAMF7, HLA-DRB5, CIITA, CXCR6, EOMES, SNX20, FYB1, GBP5, RGS18, SLA2, FCRL5, MS4A6A, GATA3, SLAMF6, GIMAP4, JAKMIP1, HLA-DRA, CEACAM4, LILRA5, IL18BP, C16orf54, PLEK, IPCEF1, ZBP1, LCP2, CALHM6, NCOR2, PDCD1, CD300E, CD163, ARHGAP9, GZMM, HCLS1, CCL4, BIN2, CCR2, GSDMA, CD6, GPR65, ASB2, DOCK2, FGD2, SCIMP, IL2RA, TBX21, RGS1, FERMT3, POU2F2, TNFRSF8, PTPN7, APOBEC3G, ABI3, VAV1, ZAP70, RASAL3, IGLL5, PSTPIP1, GIMAP1, JCHAIN, CD69, SH2D1A, ICAM3, MEI1, IL18RAP, THEMIS2, EBI3, GPR68, EPSTI1, HLA-DMB, CARMIL2, CD86, CTSW, POU2AF1, CTLA4, LOC102724971, GPR171, HLA-DPB1, IL16, LCK, LILRB1, TNFRSF17, SAMSN1, CRTAM, IKZF3, FCGR1A, IL2RB, CD3G, CD8A, CD27, HLA-DQA1, GPR174, MZB1, FCGR3A, THEMIS, MYO1F, FCN1, HLA-DRB1, ST8SIA4, SYTL3, TTC24, SULF1, GZMK, CD72, C1QC, DTHD1, DUSP2, TNIP3, TIGIT, NOTUM, FPR2, SIT1, GNGT2, HTRA3, PTPN22, ZNF831, UBASH3A, PIK3CD, CEACAM21, CD2, IL12RB1, LILRA1, HLA-DOA, SPINT1, GZMA, SIRPG, S1PR4, SASH3, AIF1, HLA-DQB1, CCL5, ADA2, DOK2, ARHGAP30, PYHIN1, MAP4K1, AIM2, CD96, CXCR3, PTGDR, CMKLR1, FGL2, CERKL, PNOC, RUNX3, KNDC1, IL2RG, ZBED2, ST8SIA1, TIFAB

Column: 12957_2021_2461_MOESM4_ESM.xlsx-Sheet1-IGLV2-14
Caption: 2. Meanwhile, according to the Pearson correlation coefficient, a total of 120 activated memory CD**4**  Additional file 4: Supplementary file 4
Genes (83): SLA, MYO1G, SLA2, IL12RB1, DUSP2, MZB1, CALHM6, FCGR1A, OLR1, RGS1, SP140, NCOR2, SAMSN1, HLA-DRB1, ANKRD22, JCHAIN, CXCR6, PTPN22, LILRB1, FCRLA, STX11, ZBED2, CD8A, HAPLN3, LCP2, LCK, GPR171, CCR5, CST7, CCL5, CTLA4, CCL4, PSTPIP1, FCGR3A, UCP2, PRDM1, ARHGAP9, CD3D, CD163, HLA-DRA, PYHIN1, CD8B, TBX21, DTHD1, JAKMIP1, CD86, IL18BP, CD74, SRGN, HLA-DQA1, PLEK, ADGRE2, HLA-DPA1, TTC24, TIGIT, GZMA, ADA2, LILRB2, SIGLEC10, FGD2, SLAMF7, FPR2, PTPN7, CXCR3, CXCL9, SH2D1A, CYTIP, EOMES, HLA-DPB1, TNIP3, TIFAB, ZBP1, GNGT2, MAP4K1, IKZF3, CXCL13, CD27, CRTAM, ICOS, SIRPG, DOK2, CD72, SYTL3

Column: 12957_2021_Article_2461.nxml--Names
Caption: addition, there were 30 CD8 T cell-related genes associated with liver cancer prognosis [e.g., CD**5**]  Activated memory CD4 T cells and CD8 T cells associated with prognosis of liver cancer. CD8 T cell-related genes associated with liver cancer prognosisCD5LEOMESIL18RAPTRBV25-1NCF2CST7ZAP70IGHV3-7TRAV19IGLV3-19TRGC2HTRA3C16orf54IGKV2D-29IGLV7-43ICAM3RP11-367G6.3GPR171RP11-1094M14.8S1PR4PTGDRTRBV9SLAMF6GZMKUBASH3ATRGC1TRAV1-2PYHIN1THEMISCD69
Genes (18): ICAM3, CD5L, UBASH3A, GZMK, GPR171, THEMIS, NCF2, EOMES, CD69, HTRA3, S1PR4, IL18RAP, CST7, PYHIN1, C16orf54, ZAP70, SLAMF6, PTGDR

Column: 12957_2021_2461_MOESM1_ESM.xlsx-Sheet1-gene
Caption: The aim was to screen immune-related differential genes in liver cancer. In total, **1**  Additional file 1: Supplementary file 1
Genes (1309): OTOF, GFI1, DERL3, PTGES, PCBP3, RUNX2, MLC1, TNFSF8, RUNX3, FDCSP, FMOD, CCL13, ITGB8, CLEC2B, SSTR1, CR1, P2RY6, HAS2, CEACAM3, MYO1F, NPFFR1, TNFRSF13C, FAM78A, CCL2, HPGDS, FGFR2, GATA3, CHRDL1, SRPX2, CCL3, RYR1, SAMD9L, CMKLR1, CST7, CDH17, ADAP2, DOCK10, GPR84, ARL14, SLA2, PLA2G7, CRISPLD2, SOCS3, RNASE1, RTP5, LAMP3, ZCCHC18, CD226, TM4SF20, SMPDL3B, IFNG, WNT10B, NFAM1, PIK3R5, HAPLN3, FGF7, CD101, EMB, PTGDR, MYEOV, HOXC4, MAP1A, LCN2, NTNG2, HLA-DMB, PRDM8, C1QC, KNDC1, SNTG1, LILRA1, CD180, OTULINL, GPR82, TMEM119, SELENOM, IL2RB, CD33, FPR3, MT1F, KRT23, NOTUM, TMC8, UTS2, XCR1, GYPE, MEDAG, NCKAP1L, RGS2, CCL8, IFI27L2, HENMT1, FCGR3A, GDF6, STAP1, PLEKHO1, NTM, NTRK1, PIK3CG, PHLDA2, IPCEF1, IL15, OLR1, NLRC3, FGL2, CCR1, TDO2, ADORA3, LGALS9C, UGT2A1, GIMAP1, SULF1, CXCL5, HLA-DPB1, RASL11B, COTL1, P2RY10, GZMH, CD52, SLFN13, GPR141, CHST4, FCRL5, AQP9, CD37, SLCO4A1, GRAP2, PAGE4, HAMP, OLFM4, FSTL3, GFPT2, COL1A1, DPEP3, LGALS2, RASGRP1, ACSL6, ANK1, UGT3A1, FPR2, SCG2, DCN, SAMD5, S100A8, ST6GALNAC5, ADGRE1, FMNL1, GZMA, IL18, PTGIS, SYTL1, SLC24A4, CXorf65, SUSD5, AQP6, ADD2, LTB, SH2D1A, HAND2, TNFAIP6, ARHGAP15, PIK3CD, GCNT1, RCAN2, C3orf80, GBGT1, VCAM1, FZD2, ANKRD22, CFTR, CCR4, PILRA, EGFL6, ASCL2, TLR2, CD163, INSL3, ALOX5, GALNT5, HCST, BNC2, POU2F2, PNOC, NCF4, GLI2, SFMBT2, BTLA, SERPINA7, ACTN2, LILRA2, CA4, GPR55, FASLG, PLEKHS1, KLRD1, MATK, SPI1, TIFAB, GAS1, TMC5, THEMIS, SKAP1, S100A9, MS4A6A, ARNT2, MEOX1, JAML, RASGRP4, PLB1, CARD16, TBXAS1, PRRX1, LILRB1, ITGBL1, PIGR, HLA-DOA, SMIM43, COL5A1, GBP5, CHL1, XYLT1, NLRP3, INTS6L, TDRD9, LEFTY1, APOBEC3A, HLA-DRB5, CARD11, STAT4, TRPV6, PRKAR2B, SCARA5, EPSTI1, CD300LF, CD1C, FCAMR, GP2, RAC2, GPR34, SIRPG, CTSW, FGD2, COL11A1, ITGA4, ARHGDIB, STX11, B3GALT1, CCL3L3, COMP, CLEC12A, TPSAB1, BST2, SDS, CFP, P2RX5, PRRX2, COL1A2, FCRL2, INPP5D, C3AR1, BATF, CXCL6, PLBD1, ITGB2, PIK3R6, CD300LB, IKZF1, ADAM12, CLIC2, RCSD1, WDFY4, ABCD2, SYK, IGSF6, RAB3IL1, TNFRSF18, RNASE2, IL2RG, GLIPR1, AKR1B10, ACAP1, LAMC2, CBR3, C1orf162, XCL1, PLAU, CDHR1, TMEM200A, THBS2, CD70, PRELP, BPIFB2, APOBEC3C, BGN, FCRL1, LUM, C11orf21, FAM43B, CLEC4A, SYNDIG1, EPHB3, CD247, ANKRD55, TMEM154, MMP19, EGLN3, IL2RA, TM6SF1, IL18RAP, SGPP2, IL12RB1, POSTN, MAP4K1, HSH2D, FGD3, GNG8, STAB1, GNG2, ADGRE2, PLEKHO2, RETN, GZMK, CCN4, SH2D2A, HAVCR2, PTPN7, LGI2, MUC6, BASP1, SLC7A8, FCER2, RASAL1, TINAG, TLR10, RASAL3, C2CD4A, PRAM1, AOAH, MFAP4, SPINK1, GNB4, DEF6, SLC28A3, GPR174, NCR1, CXCR4, BATF3, C1QTNF3, TYMP, CSF2RA, GPRC5A, SULT4A1, GPR18, LGR5, ADAMDEC1, DPT, PARVG, TESPA1, CD300C, HVCN1, ODAM, TRPA1, CSF2RB, CYBA, LY6E, TMEM92, SP140, CLIC3, CTHRC1, NTS, HK3, HLA-DQA2, IL18R1, KIR2DL4, STYK1, LCNL1, LYL1, MROH2B, TNC, CXCL8, VSIG4, TTC24, RRAD, FUT7, NEGR1, APOL4, RAB39A, DOK2, MEI1, PKIA, ITPRIPL1, SIGLEC1, GRAMD1B, SLA, CD80, PLTP, SLC1A7, PLAUR, CATSPER1, MSC, LGR6, NCOR2, S100P, EVI2B, FLT3, SAMD11, IL10, DOK1, SHISAL1, IRF8, FIBIN, NKG7, CR1L, MUC1, TRPM2, CERKL, ETV7, SIGLEC7, CLEC17A, PLEKHB1, LRRK1, ST6GAL2, TNFRSF19, MCUB, S100A3, CORO1A, FCER1G, RARRES1, RAB7B, RAB33A, HLA-DRA, IRF4, SLC6A6, CEBPE, C7, GBP6, HTR7, CPVL, CD300A, CLEC1B, GAL3ST4, CCR5, P2RY13, ITGAM, CILP2, M1AP, APOA4, ARSF, C5AR1, STING1, DPYSL4, CXCL13, P2RX1, RIPK3, ROR2, CD244, NEFH, CD177, TMEM156, PPP2R2B, PARP15, SIT1, CD19, AIF1, LY75, DPEP1, GAB3, RAB42, FCGR1A, KLK1, F13A1, SYT13, TREM2, GCNT3, BIRC7, GPBAR1, NXF3, CD6, PDCD1LG2, FOXL1, RAB38, CEACAM6, COL16A1, HTRA4, C10orf105, SPTSSB, MYBPC2, BFSP2, VNN1, CLEC4D, PHEX, NTRK2, MUC13, STRA6, RAB3C, IKZF3, LILRB4, SLAMF6, LPAR1, WNT10A, CYP2S1, ARHGAP9, PTPRO, RHBG, PODN, GPR132, PDE6B, RGSL1, TNNI2, ZNF80, CXCL1, MUC12, LXN, GGTA1, LAG3, SIGLEC8, OMD, NME8, CD3D, ANKFN1, LRRN3, PRUNE2, ENPP5, TPSB2, SIDT1, SAA1, ITK, DOK3, RHOH, PSMB9, PAPLN, BACE2, RUBCNL, TRIM40, ZG16B, GZMM, CARMIL2, AIM2, MS4A4E, SLC24A3, SORCS2, DUSP4, FGR, LAIR2, NLRP2, PYCARD, DPEP2, TNFRSF17, TBC1D10C, TRAF3IP3, LMTK3, MILR1, CXCL11, CD40LG, IDO1, FCN3, IFITM1, ZNF683, ARL4C, CXCL9, IL21R, CHIT1, IGL, TMEM26, PLAAT4, ZEB2, RIC3, RENBP, PLAAT5, RASL10B, CDCP1, ACP5, APOL3, ADRA2A, SPHK1, CDH15, AMIGO2, NTRK3, PLPP4, HLA-DQB2, PLAC8, IGFL2, PRDM1, STK17B, SMOC2, C1QA, BPIFB1, L1CAM, DNAJC5B, SGCA, CCL19, HK2, EGR2, IL18BP, RGS10, MX2, IFI27, FAM163B, COL10A1, MOXD1, SSC5D, BCL2A1, LILRB3, FCHO1, MICAL1, BMP5, SMCO2, IGLL5, GPNMB, CLEC7A, CD27, VNN2, RHBDL3, CCL22, TRPV2, PF4V1, HMSD, NLRP7, CADM3, PRF1, SYN1, DTHD1, FCMR, LOXL1, SIM1, TMEM45A, RNF43, MYO1G, DOCK2, ADA2, ADAM28, NELL2, FNDC1, NALCN, CIDEC, FCRL3, MT1H, LAX1, RAB31, CD44, AHNAK2, TRIM22, NCF2, HLA-DRB1, VILL, ADAMTS2, LAMA1, LPAR5, AKR1B15, EBI3, SELL, ST8SIA4, TMPRSS13, C1QTNF1, ZNRF3, F2RL1, JAK3, SOD3, IL24, CXCR3, TLR8, IFI44, FCGR3B, B4GALNT1, MXRA5, ZNF469, CYTIP, ABI3, GAPT, XIRP1, SSPN, KEL, LIPM, GTSF1, RAB39B, PLCB2, POU2AF1, GNA15, APOBEC3G, TBX1, C9, PPM1N, ALOX5AP, TREML1, VAV1, APOBR, WNT2, EFEMP1, POF1B, SPP1, CD300E, CLEC4E, BIRC3, DKK4, CEACAM20, FERMT3, HTRA3, MMP12, HLA-DOB, GALNT17, DUOXA2, KCNK6, CD22, ASB2, AGR2, FBLN2, KLHDC7B, S100A11, XCL2, UBD, TNFRSF11B, PI3, TBX21, IL1B, FCN1, KCTD12, BMPR1B, CLIC6, C1QB, CLEC10A, MCF2L2, ITGAX, IL10RA, CD1A, FAP, TCAF2, IGSF21, CCND2, F2RL2, SVEP1, ACP3, SLC7A7, CXCL2, CTNNA2, GZMB, VENTX, CCL24, PDZRN4, ZC3H12D, CALHM6, BHLHE41, SHISA3, HLA-DQB1, LILRB5, SLC8A1, ENO2, LGALS3BP, COXFA4L3, BANK1, SEMA3A, RHOV, LY96, TNFSF9, CTSS, GRPR, ADGRE3, ACKR1, VSIG1, FCAR, PLA2G2D, SLC1A5, RUFY4, MARCO, CD4, TNFAIP8, TLR7, SLC4A10, DUSP2, ANOS1, ARRDC5, TNFRSF13B, GDF10, METRNL, MFAP2, CTLA4, PLCH2, MFAP5, KCNK3, HLA-B, TNFSF13B, GABRP, ST8SIA1, CHI3L2, GGT5, MMP9, ERICH5, GAS7, CD3G, PYHIN1, GPSM3, TNIP3, IKBKE, LRRC25, MMP28, SIGLEC14, CGAS, CLEC2D, GPR85, CCL21, KCNC2, CPZ, SLC38A5, MGAT3, KLRK1, NRROS, OR2I1, RSPO3, S1PR4, KHDC1, PTAFR, CD69, SLC22A31, CXCL3, FYB1, CCDC136, GPR183, LAPTM5, WFDC1, LYZ, OAS2, CTSE, EFNA5, BIN2, MS4A14, TRIM31, SPINT1, CRTAM, MCTP2, KLHL6, CXCR2, HPSE, KRT36, GLIPR2, MTHFD2, ACTC1, ICAM3, SLC12A3, CAPN6, FPR1, CLEC5A, RORB, KCNH6, SEL1L3, PMP22, SYTL3, ICOS, PTCRA, TIGIT, TNF, GREM1, KCNA3, KCNN4, PBX4, CCR2, SPIB, TTC16, HCAR2, CRP, SLPI, KLRB1, VCAN, PRSS3, CR2, ICAM1, CD79B, PCDH7, C16orf54, PDCD1, MGAM, P2RY12, SAMD3, CCR7, SRGN, UCP2, CCL4, FLRT2, AEBP1, SNAI3, LY9, ANXA1, SIRPB1, PRKCQ, CREB3L1, ABR, GIMAP4, SNCA, SYNGR3, DSG1, TYROBP, CXCL12, TFEC, LTF, CLMP, LAMP5, GPRIN3, B3GNT7, CD3E, CCL20, PLA2G4A, IL32, HRH2, SAA2, MS4A2, DCLK1, PTGER2, SAMSN1, FOLR2, IL4I1, LDAF1, BCAT1, MS4A7, COL14A1, ISLR, OLFM1, CD96, DES, HEPACAM, DAPP1, LCP2, EVI2A, TMEM71, CASP5, LILRA6, C11orf96, ANO9, PTGS2, ZAP70, TMEM229B, LRRC4C, TSPAN32, DHRS9, LGALS9, MSR1, TMIGD2, UCHL1, S100A6, SPN, CDH11, LTK, CNNM1, GMFG, KCNK13, TNFRSF9, MNDA, STAC, APOBEC3D, LST1, IFI16, ERMN, NCCRP1, MS4A4A, SEMA4A, IGSF9B, OSM, ECEL1, THEMIS2, RGS13, CD28, LAIR1, NSG1, LILRB2, LINGO3, SIGLEC10, SLC9A9, PNMA2, JSRP1, RGS18, CD5L, CRIP1, NHLRC4, CCL18, SUSD4, HPGD, BHLHE22, CD8B, SELP, PDE4B, DGKG, MMP7, PCED1B, PEG10, SELPLG, LANCL3, ZNF365, C1QTNF7, AXL, SLAMF7, FAM177B, SLC16A12, CD86, EYA2, SLFN12L, TC2N, HGF, STMN2, PCP4, LRRC15, MRC2, ADTRP, CD1E, EPO, IL6, CABP4, PVALB, GNGT2, PI16, SIGLEC9, DUSP5, CCL4L1, OGN, GPC4, CLNK, LILRA4, EMILIN2, COL8A2, CD5, CD7, HACD4, CASP1, IFI44L, UBASH3A, SASH3, ALOX15B, TRAT1, GPR31, CD79A, PWWP3B, ATP1A3, CIROZ, CD209, SLC2A6, UNC13D, SNX20, TIMP1, CNR2, BEND4, CCBE1, TOX, DGKA, SOWAHD, OSMR, THBS4, DUOX2, CD207, GALNT12, RASGEF1A, RGS1, FFAR2, CHST11, SPIC, CEACAM21, PTGER4, CPXM1, GEM, ST8SIA6, BEND6, CD48, FAM169A, FABP3, WAS, CIITA, CFD, MACC1, DUSP26, MCOLN2, FCGR2C, TGFB1, SIGLEC5, CPNE5, GABRR3, CSF3R, CXCL17, HHIP, SAA2-SAA4, LTA, MPEG1, PRKCB, ANK2, PRSS16, HLA-DQA1, TNFRSF8, FCGR2A, HTR3A, SEMA3E, SRPX, HAS1, PGR, CHRDL2, PTGIR, SRARP, CYP3A4, UGT1A3, LBP, CEACAM4, ST6GALNAC1, CD274, ITGAD, SCIMP, AMPD1, RASSF2, PLEKHA4, GSDMA, DIO3, TMEM132E, CD72, CD84, ANTXR1, FAIM2, CCL5, CCDC88B, SPOCK2, TMEM130, IL12B, PLA2G2A, MAL, RTN1, ACAN, NCR3, CD2, SOCS1, NCF1, INMT, SEMA3C, CYSLTR1, HLA-DPA1, ADCY7, ASPG, EGR3, ZBED2, PDLIM4, CAMK4, FCRLA, CXCR6, CXCL14, FCER1A, MGP, PDPN, LCK, MMP25, HLA-F, SSTR3, ITLN1, SCML4, LIF, SHISAL2A, HKDC1, OSCAR, TREM1, TIPE2, PTPN22, DOCK8, CSF1R, PSTPIP1, ABI3BP, RNF175, PLCXD3, APCDD1L, SFRP4, S100B, GPR68, COL22A1, CCL17, PEAK3, GBP4, BTK, CPXM2, ARHGAP25, CD1B, SLC6A2, CD163L1, HOPX, EPB41L3, SPNS3, WIPF1, TREML2, SEZ6L, TCL1A, TNS4, PTGS1, RGS4, PLEK, CERCAM, TCN1, LSP1, LY86, CD74, NRK, CYBB, LCP1, CD200R1, HCLS1, P3H3, SIGLEC12, MT1M, NKD1, APOBEC3H, GPX2, ABHD1, SLC15A3, CCDC80, MMP2, ADAMTS3, GSTP1, TAGAP, ZBP1, B3GALT2, PRR33, DOCK11, MS4A1, PDGFRA, GCSAM, STK32A, KCNQ5, HMOX1, CD68, APBA2, CCRL2, KLRC1, ARL11, ATP2A3, CD38, PADI2, FA2H, CCR8, CNTN1, KCNU1, CDH3, PTGDS, HLA-DMA, BLK, GPR65, FCRL6, PDE6G, SLC37A2, BCL11B, WNT4, LOC102724971, PROM1, ZNF831, COL3A1, PMAIP1, RNASE6, GPR171, SLC34A2, SLIT2, FHOD3, TIMD4, LILRA5, SIRPB2, IL7R, CYTH4, GPA33, JCHAIN, CCL26, NNMT, LYPD5, CLEC9A, CELF2, CLEC4G, MZB1, CYP3A43, EOMES, CAPG, LIMD2, CCL11, ARHGAP30, SLAMF8, SLAMF1, KRT5, NIBAN3, GREB1, SH3BP1, TMC6, EMILIN1, PRSS21, TASL, IL16, SLITRK4, UBASH3B, EMP3, S100A4, RFLNA, BNIP5, PDZD4, SEMA4D, ARHGAP22, EML6, C19orf84, FXYD5, PLD4, ADAM23, JAKMIP1, CCN5, CPA3, RNF150, CXCL10, FCGR2B, SPTA1, TMPRSS3, RIPOR2, REN, ARHGEF4, ITM2A, PDZRN3, SIGLEC11, PTPRC, KCNJ10, CD8A, CD53, HCK
